Gene lists read by software from the paper's tables and supplementary files (Rummagene). Names were converted to human gene symbols, whatever the organism studied; row order is not kept.

Genes (5): HLA-DRA, CIITA, TNIP3, CD180, IL10
Column: cc10513.nxml--Gene_symbol
Caption: cycle, followed by 45 cycles of a touch-down PCR protocol (20 seconds at 95°C, **1**)  Quantitative PCR performance, parameters and primersIL-10HLA-DRACIITAIRAK-MABIN-3LY64

Paper: PMC3334803
